Paper: PMC10093236
Gene lists read by software from the paper's tables and supplementary files (Rummagene). Names were converted to human gene symbols, whatever the organism studied; row order is not kept.

Column: cells-12-01019.nxml--Obese_Subjects
Caption: expression and the expression of various inflammatory cytokines in obese participants. As shown in **Table 2**  Correlation between caveolin-1 gene expression and that of various cytokines or chemokines in non-diabetic obese participants, * p < 0.05CXCL9CXCL10CXCL11M1-M2 macrophage transitionCD16CD68CD860.048Transcription factors related to inflammationNF-κBToll-like receptors (TLRs) signaling cascadeTLR2TLR3TLR4TLR7TLR8TLR9TLR10IRF4
Genes (17): IL12A, IL2RA, CCL3, IL13, IL10, IL5, IL33R, IL6, CCL8, CCL15, CCR2, CCR1, CXCL8, IL23A, CCL18, IL2, CCL2

Column: cells-12-01019.nxml--Unnamed_3
Genes (13): TLR9, TLR8, TLR4, TLR2, CXCL9, TLR7, TLR3, TLR10, CXCL10, CXCL11, IRF4, CD86, CD68
